Paper: PMC5946474
Source: Rummagene, which extracts columns of genes from supplementary tables. Genes are given as human symbols even where the study used another organism, and not in the table's order.

Column: 12864_2018_4754_MOESM2_ESM.xlsx-dysregulated_mRNAs-gene_name
Caption: group compared with the control group is displayed in the Venn diagram, respectively (Fig. **2**)  All the differentially expressed mRNAs, lncRNAs and circRNAs in this study. (XLSX 150 kb)
Genes (1061): ABCC4, ABI3, ABRACL, ACKR3, ACOD1, ACTR2, ACTR3, ADAM33, ADAM8, ADCY7, ADGB, ADGRB3, ADGRF5, ADGRG5, ADH6, AK3, AK7, AK8, AK9, AKAP14, ALDH1A1, ALDOC, ALPK2, ANG, ANGPT1, ANKEF1, ANKRD1, ANKRD22, ANKRD44, ANKS1B, ANLN, ANO1, ANO2, ANOS1, ANP32B, AOAH, APAF1, AQP3, AQP5, ARHGAP15, ARHGAP25, ARHGAP27, ARHGAP45, ARHGDIB, ARHGEF3, ARID5A, ARID5B, ARMC2, ARMC3, ARPC1B, ARPC3, ARPC4, ARPC5, ASIC2, ASNS, ASPG, ASPM, ASS1, ASTN2, ATG10, ATP2A3, ATP2C2, ATP5MC3, ATP6V1G3, ATRNL1, AURKA, B2M, B3GALT5, BAAT, BAG2, BANK1, BATF, BATF3, BAZ1A, BCHE, BCL11A, BCL2A1, BCL2L14, BCO1, BEND4, BFAR, BID, BIK, BIN2, BIRC5, BLK, BLNK, BLVRA, BMP5, BORA, BPIFB3, BRCA1, BRSK2, BTG2, BTK, BTN1A1, BUB1, BUB1B, C11orf16, C11orf24, C16orf89, C1QA, C1QB, C21orf58, C22orf23, C2CD4C, C3AR1, C4A, C9orf152, CA3, CA8, CACNA2D3, CADPS2, CALCA, CALCOCO2, CALHM6, CALML3, CAMK4, CAP1, CAPN13, CAPN14, CAPN8, CAPS2, CAPSL, CARD11, CARD9, CARMIL2, CASP3, CASP6, CASP7, CASP8, CAT, CATIP, CAV3, CAVIN4, CCDC13, CCDC170, CCDC180, CCDC181, CCDC34, CCDC39, CCDC40, CCDC60, CCDC66, CCDC89, CCL1, CCL19, CCL20, CCNA2, CCNB2, CCNB3, CCND3, CCNF, CCNG2, CCP110, CCR10, CCR2, CCR5, CCR6, CCR7, CCR8, CD164, CD226, CD244, CD247, CD274, CD28, CD300A, CD38, CD3D, CD3E, CD4, CD40LG, CD44, CD5, CD55, CD72, CD80, CD83, CD8A, CD8B, CDAN1, CDC20, CDC42SE2, CDC45, CDCA3, CDH3, CDHR1, CDHR3, CDHR4, CDK1, CDK5RAP2, CDKL1, CDKN1A, CDO1, CDS1, CENPE, CENPI, CEP126, CEP55, CFAP100, CFAP144, CFAP161, CFAP20DC, CFAP210, CFAP221, CFAP251, CFAP43, CFAP45, CFAP47, CFAP52, CFAP54, CFAP58, CFAP65, CFAP69, CFAP74, CFAP77, CFAP96, CFD, CHIA, CHL1, CHN2, CHRM3, CHRNA7, CHRND, CHST9, CIDEA, CIITA, CIMIP5, CKAP2, CLCA2, CLGN, CLIC2, CMIP, CMKLR2, CMTM7, CNKSR3, CNN2, CNP, COL18A1, COL21A1, COL7A1, CORO1B, CORO1C, COTL1, COX7A2, COXFA4L3, CPN1, CRISP1, CRTAM, CSK, CSMD1, CSRP2, CST7, CSTA, CTH, CTLA4, CTSA, CTSB, CTSC, CTSS, CX3CL1, CX3CR1, CXCL8, CXCR4, CYFIP2, CYP24A1, CYRIA, CYRIB, CYSLTR2, CYTH1, CYTH4, CYTIP, DAPK1, DAPP1, DAW1, DCLK3, DCSTAMP, DCX, DEF6, DENND2D, DENND5B, DENND6B, DGKD, DLEC1, DLGAP5, DNA2, DNAAF1, DNAAF11, DNAAF6, DNAH1, DNAH10, DNAH3, DNAH5, DNAH7, DNAH9, DNAI2, DNAI3, DNAI4, DNAJB11, DNAJB13, DNAL1, DNALI1, DNASE1L3, DOCK2, DOCK8, DOK2, DOK3, DRAM1, DRC1, DRC11, DRC3, DRC5, DRC7, DRC9, DTHD1, DTNA, DTX3L, DUSP4, DUSP5, DYDC1, DYNC1I1, DYNC2H1, DYNC2I1, DZANK1, DZIP1, EAF2, ECT2, EFHC1, EFHC2, EFHD1, EGR1, EIF5A2, ELF5, ELOVL6, ENKUR, ENPP3, ENTPD8, EOMES, EPCAM, EPHA7, EPSTI1, ERICH3, ERO1A, ESPL1, ETS1, EVPL, EXO1, EXOC3L4, EZR, FA2H, FAM107B, FAM149A, FAM221A, FAM3D, FAM81A, FAM81B, FANCA, FAS, FASN, FAT2, FBP1, FBP2, FBXO32, FBXO39, FEN1, FER1L6, FES, FGA, FGB, FGF7, FGG, FHAD1, FICD, FILIP1, FLRT2, FLT3, FOLR1, FOXE3, FOXG1, FRK, FRMD3, FSIP1, FYB1, G0S2, GABRA4, GABRP, GAS2L2, GATM, GCH1, GCNT1, GCNT2, GCNT3, GDA, GDPD1, GDPD4, GFI1, GFRA3, GGT5, GLRX, GMFB, GMIP, GMNC, GNAL, GNG2, GNS, GPR132, GPR141, GPR15, GPR174, GPR35, GPR55, GPR65, GPRC6A, GPRIN3, GPT2, GRAP, GRAP2, GRM1, GRM3, GSR, GSTA3, GSTO1, GTSE1, GZMA, GZMM, H2AZ1, HAAO, HAVCR1, HCK, HCLS1, HEBP2, HELZ2, HHEX, HIVEP3, HLA-DMA, HLF, HMOX1, HNF1A, HNMT, HOATZ, HPGD, HPSE, HPX, HSD17B2, HSPA4, HTR1B, HTR2A, HTR7, HYDIN, ICOS, ICOSLG, IFI30, IFI35, IFITM3, IFNG, IFNGR1, IFT46, IFT88, IGFBP4, IGSF1, IKBKE, IKZF1, IL12RB2, IL13RA2, IL17RA, IL17REL, IL18R1, IL1R2, IL20RA, IL21R, IL2RA, IL2RB, IL2RG, IL4I1, IL6, IL7R, INCENP, INPP5D, INPPL1, INSIG2, INSRR, IPCEF1, IQCH, IQUB, IRF1, IRF5, IRF8, ITGA4, ITGB2, ITGB6, ITGB8, ITK, JAK3, JAML, JCHAIN, JHY, KATNIP, KCNJ16, KCNK17, KIAA0040, KIAA0825, KIF11, KIF15, KIF20A, KIF21A, KIF21B, KIF23, KIF24, KIF27, KIF2C, KIF4A, KIF6, KIF9, KLHL32, KLHL6, KNDC1, KPNA2, KRT4, KRT5, KRT6A, KY, LAMC2, LAMP3, LAPTM4B, LAPTM5, LBH, LBP, LBR, LCA5, LCA5L, LCK, LCP1, LCP2, LDB3, LDLRAD1, LGALS2, LGR5, LIG1, LIMCH1, LIMD2, LIPA, LIPI, LITAF, LIX1, LMAN1, LMNB1, LMNB2, LMO4, LMOD2, LMOD3, LONRF3, LPAR5, LPXN, LRFN2, LRP2, LRP8, LRRC46, LRRC8D, LRRIQ1, LSM8, LSP1, LTA4H, LY75, LY96, LYG2, LYN, MAD2L1BP, MADCAM1, MAL2, MAP1A, MAP3K1, MAP3K15, MAP3K19, MAP3K8, MAP7, MAPDA, MAPK15, MARCKSL1, MATK, MB, MBL2, MBP, MCF2, MCL1, MCM2, MCM3, MCM5, MCM6, MCOLN2, MDH1B, MEAK7, MECR, MELK, MELTF, MFAP3L, MFNG, MGAT5B, MICAL1, MKI67, MLF1, MLIP, MLKL, MMD, MMEL1, MMP13, MMP7, MMP9, MORN3, MORN5, MOV10, MPEG1, MSLN, MST1, MT-ND1, MT-ND2, MT-ND3, MT-ND4, MT-ND5, MUC13, MUC16, MVP, MYBL2, MYH13, MYO1F, MYO1G, MYO1H, MYOZ1, MZB1, NAMPT, NBEA, NBEAL2, NCAPD2, NCAPD3, NCAPG, NCAPG2, NCAPH, NCF1, NCF4, NCKAP1L, NDC80, NDUFB4, NECTIN3, NEK10, NEK2, NEXN, NFKB2, NFKBIA, NFKBIE, NFKBIZ, NHERF1, NINJ2, NIPAL2, NLRC3, NLRC5, NMI, NONO, NOP16, NOX1, NOXO1, NPM3, NPTX2, NRCAM, NRIP3, NRROS, NRXN3, NSUN7, NWD2, ODAD2, ODAD4, OLFM4, ORC1, OSBPL3, OSBPL6, OSTF1, OSTM1, OTC, OTULINL, OVCH2, P2RX5, PACRG, PAG1, PANK1, PARVG, PATL2, PCDH10, PCNX4, PCSK1, PCSK5, PCSK7, PDCD1, PDK4, PDLIM3, PDXK, PDZK1IP1, PER2, PFKFB3, PGCKA1, PHF11, PIF1, PIGR, PIK3AP1, PIK3CD, PIK3R5, PIK3R6, PIM1, PIMREG, PKP1, PKP2, PLA2G5, PLA2G7, PLAU, PLCB1, PLCB2, PLCB4, PLCG2, PLD4, PLD5, PLEK, PLEKHA2, PLEKHG7, PLK1, PLPPR1, PLXDC1, PLXNC1, PPARA, PPIL6, PPL, PPM1J, PPP1R14D, PPP4R4, PPT1, PRC1, PRCP, PRDX1, PRDX6, PREX1, PRF1, PRKCB, PRKCD, PRKX, PRMT2IP, PSMD12, PSTPIP1, PSTPIP2, PTAFR, PTGER3, PTGR1, PTK2B, PTPN2, PTPN21, PTPN22, PTPN6, PTPN7, PTPRC, PTPRJ, PTTG1, RAB17, RAB36, RAB37, RAC2, RAD51, RANGAP1, RASAL3, RASEF, RASGRP1, RASGRP3, RASSF2, RBBP8, RBL1, RBM38, RCC1, RFTN1, RFX3, RGS1, RGS12, RGS13, RGS18, RGS19, RGS22, RHOG, RHOH, RHPN1, RIBC2, RIN3, RIPOR2, RMI2, RNF19B, RNF208, RNF213, RNH1, ROPN1L, RORC, RPA2, RPGRIP1L, RPL22L1, RPS20, RPS21, RPS6KA1, RRM2, RSPH1, RSPH3, RSPH4A, RSPH9, RUBCN, RUFY4, RUNX2, RUNX3, RUSC2, S100A16, S100A4, S1PR4, SACK1C, SACK1D, SALL1, SAMHD1, SAMSN1, SASH3, SAT1, SBNO2, SCG3, SCUBE2, SDC1, SDCBP2, SDCCAG8, SDR42E2, SEC61B, SELE, SELP, SEMA3G, SEMA4G, SERPINB1, SERPINB10, SERPINB5, SERPINE2, SERPINF2, SERPING1, SFN, SGO1, SGPL1, SH2D1A, SH3BP1, SH3BP2, SH3GL3, SH3TC2, SHH, SHISAL1, SIGLEC1, SKAP1, SLA, SLA2, SLAMF1, SLBP, SLC12A2, SLC16A6, SLC17A9, SLC1A1, SLC1A6, SLC24A4, SLC25A47, SLC26A5, SLC27A6, SLC28A3, SLC2A3, SLC2A6, SLC2A9, SLC37A2, SLC39A8, SLC46A2, SLC5A8, SLC68A1, SLC6A14, SLC6A6, SLC7A11, SLC7A3, SLC9A2, SLC9A3, SLC9A4, SLC9A6, SLCO4A1, SLITRK6, SLURP1, SMAP2, SMC2, SMC4, SMPD3, SNAP91, SNPH, SNTN, SNX10, SNX20, SNX22, SOCS1, SOCS3, SPAG1, SPAG16, SPAG17, SPAG6, SPATA17, SPATA18, SPC25, SPEF2, SPI1, SPIC, SPINK7, SPINT1, SPIRE2, SPON2, SRGN, SRPRB, SRSF3, SSBP2, ST6GAL1, ST8SIA4, STAP1, STAT1, STAT3, STAT4, STAU2, STEAP4, STK17B, STK32C, STMN1, STOML1, STOML3, STOX1, STRA8, STX11, STX3, STYXL1, SUCNR1, SULT4A1, SUSD3, SVOPL, SYK, SYNGR3, SYNM, SYNPO2, SYPL1, SYT13, SYTL3, SYTL5, TAAR1, TAF4B, TAGAP, TAP1, TAP2, TAPBP, TAPBPL, TASL, TAT, TBC1D32, TBCEL, TBL3, TBXAS1, TC2N, TCAIM, TCERG1L, TEKT1, TENM2, TENT5C, TFEC, TGM2, TGM4, THEMIS, THRSP, TIMD4, TIPE1, TK1, TKT, TLR4, TLR7, TMEM106C, TMEM123, TMEM154, TMEM156, TMEM182, TMEM200C, TMEM52, TMSB4X, TNFAIP2, TNFAIP3, TNFRSF13B, TNFRSF13C, TNFRSF18, TNFRSF1B, TNFRSF21, TNFRSF25, TNFRSF4, TNFRSF6B, TNFSF10, TNFSF11, TNFSF13B, TNFSF8, TNIP3, TNNI1, TOGARAM2, TOP2A, TP53I11, TPD52L1, TPX2, TRABD2B, TRAF1, TRAF3, TRAF3IP3, TRAFD1, TRAIP, TRAT1, TRDN, TREML2, TRIM2, TRIM66, TRMT9B, TRPM5, TSC22D1, TSGA10, TSPAN19, TSPAN8, TTC39A, TTC6, TTK, TTLL2, TTYH3, TUB, TWF2, TXK, TXNDC5, TXNRD1, UBASH3A, UBASH3B, UBXN10, UHRF1, UNC13D, UNC93A, USP12, UST, UTS2R, VAV3, VCAM1, VDR, VIL1, VIPR1, VMP1, VNN1, VPREB3, VTN, VWA3A, VWA3B, VWC2L, WDFY4, WDR1, WIPF1, XDH, YWHAZ, ZAP70, ZBBX, ZC3H12A, ZCCHC24, ZHX1, ZMYND10, ZPLD1
